Paper: PMC4056054
Source: Rummagene, which extracts columns of genes from supplementary tables. Genes are given as human symbols even where the study used another organism, and not in the table's order.

Column: bjc2014235a.nxml--TIL_M38MSC
Caption: and IRF1 (Figure 2C). In addition, many immune-related cytokine and chemokine genes were upregulated (**Table 1**)  Upregulated genes in MSCs co-cultured with TIL and M38 compared with MSCs cultured aloneGeneCXCL9IDO1CXCL11CCL13CCL8CXCL10ICAM1CCL7CCL2TLR3CCL5IRF1GZMAHLA-GCXCL2IRF8IL-15IL-1BCXCL1CXCL16ICAM4IL-7CXCL3IL12ASTAT2STAT1IL17CIRF2IRF7CCL22TLR4IL32IDO2IL-6CXCR3IRF9VCAM1GZMBCCR1CCL4CCL26VEGFC
Genes (41): CXCL11 IL6 CXCL2 GZMB IRF1 IL32 STAT1 CCL2 ICAM1 CCL7 CXCL10 CXCL9 IL7 VEGFC IRF8 CXCR3 CCL8 CCL4 IDO2 TLR4 IRF2 CCL22 VCAM1 CXCL3 CCL13 IRF7 TLR3 CXCL1 CCL5 CCR1 STAT2 HLA-G IDO1 IL15 CXCL16 IL17C ICAM4 IRF9 CCL26 GZMA IL12A
